Gene lists read by software from the paper's tables and supplementary files (Rummagene). Names were converted to human gene symbols, whatever the organism studied; row order is not kept.

Genes (5): AVPR2, STING1, LDB1, SI, SLC4A1
Column: v1.xml-Table_5-2B-OSI; v1.xml-Table_10-2B-OSI; v1.xml-Table_13-2B-OSI; v1.xml-Table_14-2B-OSI; v1.xml-Table_15-2B-OSI

Paper: PMC13573485
